Gene lists read by software from the paper's tables and supplementary files (Rummagene). Names were converted to human gene symbols, whatever the organism studied; row order is not kept.

Genes (20): ADAM10 ADAM11 ADAM12 ADAM15 ADAM17 ADAM18 ADAM19 ADAM2 ADAM20 ADAM21 ADAM23 ADAM28 ADAM29 ADAM30 ADAM32 ADAM33 ADAM7 ADAM8 ADAM9 ADAMDEC1
Column: main.nxml--Gene
Caption: ADAMs have been implicated in cancer, neurological and cardiovascular diseases, asthma, infection and inflammation. **Table 7**  Associations of ADAMs with human diseasesADAM8Rheumatoid arthritisADAM9ADAM10CancerAgeingAllergic responses Alzheimer’sdiseaseADAM12Pre-eclampsiaDown syndromeADAM15ADAM17Multiple sclerosisDiabetesADAM19ADAM22ADAM29ADAM33PsoriasisADAMDEC1

Genes (10): ADAM12 ADAM15 ADAM17 ADAM19 ADAM2 ADAM23 ADAM28 ADAM33 ADAM7 ADAM9
Column: main.nxml--Unnamed_0

Genes (11): ADAM10 ADAM12 ADAM15 ADAM17 ADAM19 ADAM22 ADAM29 ADAM33 ADAM8 ADAM9 ADAMDEC1
Column: main.nxml--ADAM

Paper: PMC7112278
